Gene lists read by software from the paper's tables and supplementary files (Rummagene). Names were converted to human gene symbols, whatever the organism studied; row order is not kept.

Genes (5): ANGPT2, PECAM1, ANGPT1, GAPDH, FLT1
Column: ijms-22-11097.nxml--Target
Caption: Antigen (CD31), Fms Related Tyrosine Kinase (FLT-1), Angiopoietin 1 (ANGPT-1), and Angiopoietin 2 (ANGPT-2) (**Table 3**)  Primer Sequences used for Quantitative RT-PCRGAPDHCD31FLT-1ANGPT1ANGPT2

Paper: PMC8540697
